Paper: PMC10873154 (part 4 of 4)
Gene lists read by software from the paper's tables and supplementary files (Rummagene). Names were converted to human gene symbols, whatever the organism studied; row order is not kept.

Column: mmc2.xlsx-Lung-TC
Genes (986): A2M, A2ML1, A4GALT, ABCC1, ABCC3, ABCC5, ABCF3, ABHD14B, ACAD8, ACAD9, ACAP2, ACAT2, ACKR3, ACO1, ACOT7, ACSF2, ACSL5, ACTL6A, ADAM17, ADAM23, ADCY3, ADCY6, ADD2, ADGRD1, ADGRE5, ADGRF1, ADGRF5, ADH7, ADIPOR2, ADISSP, ADM, ADSL, AGPAT2, AGR2, AGR3, AGT, AHCY, AHCYL2, ALB, ALDH2, ALDH3B1, ALDH3B2, ALG3, ALOX15B, ALPK3, ANAPC7, ANKRD28, ANTXR2, ANXA11, ANXA8, AOC1, AP2A2, AP2M1, APLP2, AQP5, ARFGEF3, ARHGAP12, ARHGAP18, ARHGAP23, ARHGAP26, ARHGAP29, ARHGDIB, ARHGEF17, ARHGEF2, ARHGEF4, ARL4D, ARL6IP5, ARRB1, ARRDC2, ARRDC3, ARSD, ARSL, ASAH1, ATOH8, ATP11A, ATP11B, ATP1B1, ATP1B3, ATP2B1, ATP2C1, ATP8A1, ATRN, ATXN10, B3GNT5, B3GNT7, B4GALT4, BCL11A, BDH1, BICD2, BID, BIN1, BIRC5, BLCAP, BLMH, BMP7, BNC1, BSPRY, BTBD9, C16orf89, C1orf116, C1orf198, C2, C21orf91, C3, C4BPA, C5, CABLES1, CACFD1, CACNA2D2, CADPS2, CALB1, CALML3, CAPN2, CAPN5, CAPN8, CARM1, CASK, CCNA2, CCNB2, CCNJL, CCT4, CD109, CD151, CD2AP, CD46, CD47, CD55, CD63, CD9, CDC42BPA, CDC42SE2, CDCA4, CDCA5, CDH13, CDK2AP1, CDK2AP2, CEACAM6, CEBPG, CELF2, CELSR2, CERS2, CFB, CFI, CFLAR, CGN, CGNL1, CHAF1A, CISH, CIT, CITED2, CKAP2, CLCA2, CLDN1, CLDN2, CLDN3, CLDND1, CLIC5, CLIC6, CLSTN1, CMPK1, CNBP, CNOT8, CNTN1, CNTNAP2, COBL, COL4A4, COL4A5, COL4A6, COL7A1, COLGALT1, COMMD2, COPS7A, CORO1C, COXFA4L2, CPAMD8, CPEB4, CPM, CRACR2B, CREB3L1, CREB3L2, CRIP2, CRKL, CRLF1, CRY2, CRYAB, CRYM, CRYZ, CSE1L, CSNK2A1, CSRP2, CST3, CSTA, CTNNA1, CTPS1, CTSD, CTSE, CTSO, CTSS, CTSV, CXCL16, CXCL6, CXXC5, CYB561, CYB5A, CYB5R2, CYP2B6, CYP2S1, CYP4B1, CYP4F11, CYSTM1, DAPK1, DAPL1, DCUN1D1, DDAH1, DDR1, DDX39A, DDX49, DEPTOR, DGKA, DHCR7, DHX36, DIP2B, DIPK2A, DKC1, DLC1, DLG1, DNAH5, DNAJB1, DNAJB11, DNAJC19, DNAJC3, DOCK5, DOK4, DPP4, DPY19L1, DPYSL2, DRAM1, DRG1, DSC2, DSC3, DSG3, DSP, DST, DTX4, DUSP14, DUSP4, DUSP6, DUSP7, DVL3, ECE2, ECT2, EFNA5, EFNB1, EFS, EHBP1, EIF2B5, EIF4A2, EIF4EBP1, EIF4G1, EMB, ENC1, ENPP4, EPB41L5, EPDR1, EPHB3, ERBB3, ERBIN, ERF, ERGIC1, ERN1, ERRFI1, ESAM, EXOC6B, EXT1, FABP5, FAM107B, FAM110C, FAM117B, FAM13A, FAM162A, FAM174B, FAM177A1, FAM20A, FAM43A, FAM8A1, FANCI, FAT2, FAXDC2, FBL, FBN2, FBP1, FBXO27, FBXO45, FCGRT, FCHO2, FDCSP, FEM1B, FERMT1, FGFBP1, FGFBP2, FGFR2, FGL1, FHOD1, FKBP4, FMO5, FNBP1L, FNDC3A, FNIP2, FOLR1, FOXA2, FOXE1, FOXM1, FOXP1, FRMD6, FRMD8, FSCN1, FST, FUCA1, FXR1, FXYD3, FYCO1, FYTTD1, FZD5, FZD6, FZD7, GALE, GALM, GALNT10, GAPDH, GAS2L1, GBP6, GCC2, GFM1, GFPT1, GGCX, GJA1, GJB2, GJB5, GJB6, GLB1L2, GLCCI1, GLS, GLTP, GMPS, GNAQ, GNPTG, GNS, GOLIM4, GOLM1, GOLM2, GOT2, GPC1, GPC3, GPD1L, GPI, GPNMB, GPR87, GPRC5A, GPRC5C, GRAMD1A, GRHL3, GSE1, GSK3B, GSTM2, GSTM3, GSTM4, GUSB, GYS1, H2AZ1, HAS3, HAT1, HDGFL3, HDHD5, HECA, HES2, HEY1, HHLA2, HID1, HK2, HLA-DMA, HLA-DQB2, HMCES, HMGCS1, HNF1B, HNMT, HOPX, HPCAL1, HPGD, HPN, HR, HRAS, HS6ST1, HSD17B11, HSPB1, IBTK, ICA1, IFI16, IFNAR1, IGF2BP2, IGSF3, IGSF9, IL1RN, IL6ST, INMT, INPP4B, IRF6, ITGA1, ITGA6, ITGA9, ITPR1, JADE1, JAG1, JAG2, JARID2, JMJD1C, JUP, KANK2, KCMF1, KCNK5, KCNQ1, KCNQ3, KCTD1, KCTD15, KDR, KEAP1, KHSRP, KIAA0232, KIAA0319L, KIAA0930, KIF13B, KIF23, KIFC3, KLF4, KLF5, KLHL21, KLHL42, KMT5A, KPNA1, KPNA4, KRI1, KRT10, KRT13, KRT14, KRT15, KRT16, KRT17, KRT18, KRT4, KRT5, KRT6A, KRT6B, KRT6C, LAMA1, LGALS4, LGMN, LIMA1, LIMCH1, LIMD1, LIMK2, LIPH, LLGL2, LMNB2, LMO3, LMO7, LPCAT1, LPIN2, LPL, LRATD1, LRATD2, LRBA, LRP2, LRRC4, LRRC8D, LSG1, LTA4H, LTB4R, LY6D, LYPD3, MACC1, MAGEF1, MAGI3, MAPK6, MAPK9, MAPKAPK3, MAPKBP1, MAPRE2, MARK1, MBD2, MBIP, MCC, MCM2, MCM4, MCM5, MCU, MDGA1, MDH1, MEF2C, MEF2D, METAP1, MFN1, MGAT4A, MGLL, MGRN1, MIA3, MICAL2, MICAL3, MICALL1, MIEF1, MISP, MLF2, MLPH, MMP10, MMP15, MN1, MPRIP, MRPL3, MRPL47, MRPS25, MSH6, MSLN, MT1X, MTA2, MTCL2, MTMR1, MUC1, MUC21, MUC3A, MUC6, MUCL3, MVP, MXD4, MYC, MYO5C, MYO6, MYRF, NAA50, NAB1, NAPSA, NCAPD2, NCBP2, NCK1, NCS1, NDE1, NDFIP1, NDNF, NDRG1, NDRG4, NDUFB5, NECAB3, NECTIN1, NEK6, NELL2, NFE2L1, NFE2L2, NGFR, NHERF1, NHERF2, NHSL1, NKX2-1, NOP56, NOS2, NPC2, NPL, NRBP1, NRCAM, NRN1, NRP1, NT5E, NTRK2, NUP50, NUP93, NUSAP1, NXPH4, OCLN, OLFM1, OPA1, OSBPL9, OTULINL, P2RY1, PADI3, PAG1, PAK2, PAM, PARL, PARM1, PARP4, PBXIP1, PCDH1, PCM1, PCNA, PCSK1, PCSK2, PCYT1A, PDCD10, PDCD6IP, PDE4D, PDE4DIP, PDK4, PDXDC1, PEDS1, PERP, PES1, PFN2, PGAM1, PGAP1, PGAP4, PGAP6, PGC, PGM2, PHC2, PHF5A, PHGDH, PHLDB2, PI3, PIGR, PIGX, PIK3CA, PITPNB, PITX1, PKP1, PLA2R1, PLAAT4, PLCH2, PLD1, PLEKHA6, PLEKHB1, PLEKHG3, PLK1, PLS1, PLXND1, PNKD, PNMA2, PNO1, PNPLA2, POLE3, POLR2H, PON2, PON3, PPIF, PPP1R1B, PRC1, PREP, PRKAB1, PRKAR1A, PRKCA, PRKCD, PRKX, PRMT1, PRNP, PRPF19, PRPF4, PRR15L, PRRC1, PRRG4, PRSS8, PSAT1, PSMD2, PTDSS1, PTGFRN, PTHLH, PTP4A2, PTPRB, PTPRE, PTPRJ, PTPRM, PTPRS, PTPRZ1, PTTG1IP, QPRT, QSOX1, RAB17, RAB27A, RAB38, RAB6B, RAB7A, RACGAP1, RAD23A, RAE1, RALGAPA2, RANBP1, RANGAP1, RAP1GAP, RAP2B, RAPGEFL1, RARA, RARG, RASD1, RASEF, RASSF3, RASSF7, RASSF9, RBBP8, RBM19, RBM47, RBMS2, RBP1, RBPJ, RBPMS, RCC2, RCN2, REEP3, REEP4, REEP5, REPS1, RFC4, RFTN1, RGMA, RGS3, RHCG, RHOA, RHOB, RHOBTB2, RHOU, RMND5A, RNASE1, RNASEH2A, RND1, RND3, RNF130, RNF145, RNF152, RNF168, RNF213, RNF217, RNF7, RORC, ROS1, RPA1, RPS6KA2, RRM1, RSRC1, RTCB, RUVBL1, RYK, S100A2, S100A4, S100A7, SACK1D, SACK1F, SACK1G, SAE1, SAMM50, SAR1B, SBSN, SCD5, SCGB3A1, SCP2, SEC24A, SECISBP2L, SEL1L3, SELENBP1, SEMA3B, SEMA3F, SENP2, SENP5, SEPTIN5, SERPINA1, SERPINB13, SERPINB2, SERPINB3, SERPINB4, SERPINB5, SERPINB6, SESN3, SFN, SFTA2, SFTPB, SFXN3, SGK1, SGMS2, SH2D4A, SH3BGRL2, SH3BP1, SH3GL1, SH3KBP1, SH3RF1, SHE, SHROOM3, SIAE, SIAH2, SIGIRR, SIL1, SKP2, SLC12A2, SLC16A1, SLC16A4, SLC1A4, SLC1A7, SLC20A2, SLC22A3, SLC22A31, SLC26A9, SLC2A1, SLC30A1, SLC34A2, SLC35G1, SLC39A8, SLC3A2, SLC41A2, SLC43A3, SLC44A4, SLC4A11, SLC4A4, SLC60A1, SLC6A8, SLC7A1, SLC7A2, SLC7A8, SLCO3A1, SLFN13, SMARCA1, SMARCB1, SMC6, SMIM14, SMIM22, SMO, SMPDL3B, SMURF2, SNAI2, SNED1, SNRPD3, SNTB1, SNX30, SOAT1, SOD3, SORBS2, SOWAHC, SOX2, SPAST, SPDEF, SPHK1, SPINK1, SPNS2, SPRR1A, SPRR1B, SPRR2A, SPRR2D, SPRR2E, SPRR3, SPRY4, SPTB, SREBF2, ST3GAL5, ST6GALNAC2, ST6GALNAC4, STEAP4, STON2, STRAP, STS, STXBP1, SUCLG2, SULF2, SUSD2, SYNE1, SYNRG, SYPL1, SYTL2, TBL1XR1, TCEA3, TCIM, TCP1, TENM2, TENM4, TENT5A, TESC, TET3, TFAP2A, TFF1, TFRC, TGFBR2, TGIF2, TGM1, TIMMDC1, TJP3, TLCD3A, TLE2, TM4SF4, TMBIM4, TMC4, TMC5, TMED5, TMEM125, TMEM132A, TMEM14A, TMEM163, TMEM219, TMEM41A, TMEM45B, TMEM59, TMEM62, TMEM63A, TMF1, TMPRSS11D, TMPRSS2, TMTC1, TMTC3, TNPO2, TNS1, TNS2, TNXB, TOMM22, TOPBP1, TOR1AIP2, TOR4A, TOX3, TP63, TPCN1, TPD52L1, TPI1, TPX2, TRA2B, TRAK2, TRAM1, TREM1, TRIM16, TRIM29, TRIM8, TRIQK, TRNP1, TRPV4, TSPAN11, TSPAN12, TSPAN13, TSPAN15, TSPAN3, TSPAN4, TSPAN8, TTC39A, TTL, TTLL12, TUBA1C, TUBB6, TXNDC11, TXNIP, UBAC1, UBE2L3, UBE2S, UBL3, UBXN7, UFC1, UFD1, UMPS, UNC13B, UNC93B1, UNG, UPK1B, USP31, USP5, USP54, VANGL2, VASN, VDAC2, VPS13C, VSIG1, VSIG2, VSNL1, VSTM2L, VTA1, WASF1, WASF2, WDR72, WFDC2, WIZ, WNK2, WNT5A, WNT7B, WSB1, WWC1, XIAP, XPOT, XXYLT1, YBX1, YBX3, YEATS2, YPEL3, YWHAQ, ZBTB10, ZBTB7C, ZDHHC16, ZDHHC21, ZDHHC9, ZNF281, ZNF385A, ZNF639, ZNF710, ZNF750

Column: mmc2.xlsx-Lung-GAiN
Genes (985): A2ML1, A4GALT, ABCA13, ABCA3, ABCC1, ABCC3, ABCC5, ABCD3, ABCF3, ABHD14B, ACAD8, ACAD9, ACAP2, ACAT2, ACKR3, ACSL5, ACTL6A, ADAM17, ADAM23, ADCY3, ADCY6, ADD2, ADGRD1, ADGRF1, ADGRF5, ADH1B, ADH7, ADISSP, ADM, AGER, AGPAT2, AGR2, AGR3, AGT, AHCYL2, ALAS1, ALB, ALDH3B1, ALDH3B2, ALDH6A1, ALG3, ALOX15B, ALPK3, ANAPC7, ANKRD13A, ANKRD28, ANPEP, ANXA8, AOC1, AP2A2, AP2M1, AQP1, AQP4, AQP5, ARFGEF3, ARHGAP12, ARHGAP18, ARHGAP23, ARHGAP45, ARHGEF17, ARHGEF4, ARL4D, ARL6IP5, ARPC2, ARRB1, ARSD, ARSL, ASAH1, ASCL1, ATF5, ATOH8, ATP11A, ATP11B, ATP13A4, ATP1B3, ATP2A3, ATP2C1, ATP8A1, ATXN10, B3GNT5, B3GNT7, BCAS1, BCL11A, BDH1, BICD2, BIRC5, BLCAP, BLMH, BMP7, BNC1, BPIFA1, BPIFB2, BRD4, BRPF3, BSPRY, BTBD9, C16orf89, C1orf116, C1orf198, C4BPA, C5, C6orf89, CABLES1, CACFD1, CACNA2D2, CADM1, CADPS2, CALCA, CALML3, CALML5, CAPN5, CAPN8, CARM1, CCNJL, CCT7, CD109, CD2AP, CD44, CD46, CD55, CD63, CD9, CDC42BPA, CDC42SE2, CDCA4, CDCA5, CDH13, CDK2AP1, CDK2AP2, CEACAM5, CEACAM6, CEBPG, CELF2, CELSR2, CFB, CFI, CFLAR, CGN, CGNL1, CHAF1A, CHST2, CISH, CIT, CITED2, CKAP2, CLCA2, CLDN1, CLDN18, CLDN2, CLDN3, CLDND1, CLIC5, CLIC6, CLSTN1, CMPK1, CNBP, CNOT8, CNOT9, CNPPD1, CNTNAP2, COBL, COL17A1, COL27A1, COL4A4, COL4A5, COL4A6, COL7A1, COLGALT1, COMMD2, COPS2, CORO1C, COXFA4L2, CPAMD8, CPEB4, CPM, CPS1, CRACR2B, CREB3L1, CREB3L2, CRLF1, CRY2, CRYAB, CRYM, CRYZ, CSE1L, CSF3R, CSK, CSNK2A1, CSRP2, CSTA, CTNNA1, CTSE, CTSO, CXCL1, CXCL13, CXCL17, CYB561, CYB5A, CYB5R2, CYBC1, CYP2B6, CYP2S1, CYP4B1, CYP4F11, CYP4F3, CYSTM1, DAPK1, DAPL1, DCUN1D1, DDAH1, DDX39A, DDX49, DEPTOR, DGKA, DGKD, DHX36, DIP2B, DIPK2A, DKC1, DLC1, DLG1, DNAJB1, DNAJB11, DNAJC19, DNAJC3, DNALI1, DOCK5, DOK4, DPP4, DPYSL2, DRAM1, DRG1, DSC2, DSC3, DSG3, DST, DUSP14, DUSP4, DUSP7, DVL3, ECE2, ECT2, EFNA5, EFNB1, EFS, EHBP1, EIF2A, EIF2B5, EIF2S2, EIF3D, EIF3J, EIF4G1, ELAVL1, EMB, ENPP4, EPB41L5, EPDR1, ERBB3, ERF, ERGIC1, ERMP1, ERN1, ESAM, EWSR1, EXOC6B, EXT1, FA2H, FABP5, FAM107B, FAM110C, FAM117B, FAM13A, FAM162A, FAM20A, FAM20B, FAM43A, FAM8A1, FANCI, FARSA, FAT2, FAXDC2, FBN2, FBP1, FBXO27, FBXO45, FCGBP, FCGRT, FCHO2, FDCSP, FEM1B, FERMT1, FGA, FGB, FGFBP1, FGFBP2, FGFR2, FGFR3, FGFRL1, FGG, FGL1, FHOD1, FKBP4, FMO3, FMO5, FNBP1L, FNDC3A, FNIP2, FOLR1, FOXA2, FOXE1, FOXJ1, FOXM1, FOXP1, FRMD6, FRMD8, FSCN1, FST, FUCA1, FXR1, FXYD3, FYCO1, FYTTD1, FZD5, FZD6, FZD7, GALE, GALM, GALNT10, GBP6, GCC2, GCLM, GCNT3, GDF15, GFM1, GFPT1, GGCX, GJA1, GJB2, GJB3, GJB5, GJB6, GLB1, GLB1L2, GLTP, GMPS, GNG11, GNLY, GNPTG, GOLIM4, GOLM1, GOLM2, GPC1, GPC3, GPD1L, GPNMB, GPR87, GPRC5A, GPRC5C, GPX3, GRAMD1A, GRHL3, GSE1, GSK3B, GSTA1, GSTM1, GSTM2, GSTM3, GSTM4, GUSB, HAS3, HAT1, HDAC1, HDAC2, HDGFL3, HECA, HES2, HEY1, HGD, HHLA2, HID1, HLA-DMA, HLA-DQB2, HMCES, HMGCS1, HNF1B, HNMT, HNRNPM, HOPX, HP, HPCAL1, HPGD, HPN, HR, HRAS, HS6ST1, HSD17B11, HYAL2, IBTK, ICA1, IFNAR1, IFT57, IGF2BP2, IGSF3, IGSF9, IL1RAP, IL1RN, IL20RB, IL6R, IL6ST, ILF3, INMT, INPPL1, IRF6, IRF7, ITGA1, ITGA6, ITGA9, IVL, JADE1, JAG1, JARID2, JUP, KANK2, KCMF1, KCNE4, KCNK5, KCNN4, KCNQ1, KCNQ3, KCTD1, KCTD15, KDM3A, KDR, KEAP1, KHSRP, KIAA0232, KIAA0319L, KIF13B, KLHL21, KLHL42, KLK12, KMT5A, KPNA1, KPNA4, KRI1, KRT10, KRT13, KRT14, KRT15, KRT16, KRT17, KRT23, KRT4, KRT5, KRT6A, KRT6B, KRT6C, LFNG, LGALS4, LIMCH1, LIMD1, LIMK2, LIPH, LLGL2, LMNB2, LMO3, LMO7, LPCAT1, LPIN2, LPL, LRATD1, LRBA, LRP12, LRP2, LRP8, LRRC4, LRRC58, LRRC8D, LRRK2, LSG1, LTA4H, LTB4R, LY6D, LYPD3, LZTS3, MACC1, MACROD2, MACROH2A2, MAGEA4, MAGEF1, MAGI3, MAPK6, MAPKBP1, MARCKS, MARK1, MBD2, MBIP, MCC, MCM2, MCM5, MCU, MDGA1, MDH1, MEF2C, METAP1, MFN1, MGAT4A, MGLL, MGRN1, MICAL3, MICALL1, MIEF1, MISP, MKKS, MLPH, MMP10, MMP15, MN1, MRPL3, MRPL47, MRPS25, MSH6, MSLN, MSMB, MTA2, MTCL2, MTMR1, MTUS1, MUC1, MUC13, MUC15, MUC21, MUC3A, MUC5AC, MUC5B, MUC6, MUCL3, MVP, MXD4, MYO1G, MYO5C, MYO6, MYRF, NAA50, NADK, NAPSA, NCAPD2, NCBP2, NCK1, NCS1, NDE1, NDFIP1, NDNF, NDRG4, NDUFB5, NECAB3, NECTIN1, NEK6, NELL2, NEMP1, NFE2L1, NFE2L2, NGFR, NHERF1, NHERF2, NKX2-1, NOP56, NOS3, NPTX1, NR4A2, NRBP1, NRCAM, NRGN, NRP1, NTRK2, NUP50, NUP62, NUP93, NUSAP1, NXPH4, OCLN, OLFM1, OPA1, OSBPL9, OTULINL, P2RY1, PADI3, PAEP, PAG1, PAK2, PAM, PARL, PBXIP1, PCMTD1, PCNA, PCSK1, PCSK2, PCYT1A, PDCD10, PDE4D, PDK4, PDPN, PDXDC1, PEDS1, PERP, PES1, PGAM1, PGAP1, PGAP6, PGC, PGF, PGGHG, PGM2, PHF5A, PHGDH, PI3, PIGR, PIGX, PIK3CA, PITPNB, PITX1, PKP1, PLA2G4A, PLA2R1, PLAGL2, PLCB2, PLCH2, PLD1, PLEKHA6, PLEKHB1, PLEKHG3, PLEKHS1, PLS1, PLXND1, PNKD, PNMA2, POFUT1, POLR2H, PON2, PON3, PPIF, PPP1R14C, PPP1R1B, PPP1R2, PPP2R2C, PPP3R1, PRC1, PREP, PRKAB1, PRKAR1A, PRKCD, PRKX, PRMT1, PRNP, PRODH, PRPF19, PRPF4, PRR15L, PRRC1, PRSS2, PRSS8, PSAT1, PSMD2, PSME4, PTDSS1, PTGFRN, PTHLH, PTP4A2, PTPRB, PTPRE, PTPRJ, PTPRM, PTPRS, PTPRZ1, PTTG1IP, PXMP4, QPCT, QPRT, QSOX1, RAB17, RAB27A, RAB6B, RAB7A, RAD23A, RAE1, RALGAPA2, RAMP1, RANGAP1, RAP1GAP, RAP2B, RAPGEFL1, RARA, RARG, RASD1, RASEF, RASSF7, RASSF9, RBM19, RBM47, RBM5, RBMS2, RBP1, RBPMS, RCC2, REEP4, REPS1, RFC4, RFWD3, RGMA, RGS3, RHCG, RHOBTB2, RHOU, RMND5A, RNASE1, RNASEH2A, RND1, RND3, RNF152, RNF168, RNF187, RNF217, RNF7, ROBO1, RORC, ROS1, RPA1, RPS6KA2, RPS6KA3, RRAD, RRM1, RSRC1, RTCB, RUVBL1, RYK, S100A2, S100A7, S100A8, S100P, SACK1D, SACK1E, SAE1, SAMM50, SAR1B, SBSN, SCEL, SCG2, SCGB3A1, SCGB3A2, SCNN1B, SCP2, SDK2, SDR16C5, SEC11C, SEC24A, SECISBP2L, SELENBP1, SEMA3F, SENP2, SENP5, SERPINA1, SERPINB13, SERPINB2, SERPINB3, SERPINB4, SERPINB5, SERPINE2, SESN3, SFN, SFTA2, SFTPB, SFTPD, SGK1, SGMS2, SH2D4A, SH3BGRL2, SH3BP1, SH3GL1, SH3RF1, SHE, SHROOM3, SIAE, SIAH2, SIGIRR, SIL1, SIPA1, SLC16A1, SLC16A4, SLC1A4, SLC1A7, SLC22A31, SLC26A9, SLC2A1, SLC34A2, SLC39A8, SLC41A2, SLC43A3, SLC44A4, SLC4A4, SLC60A1, SLC6A14, SLC6A8, SLC7A1, SLC7A2, SLC7A8, SLCO3A1, SMARCB1, SMC4, SMC6, SMIM14, SMIM22, SMO, SMPDL3B, SNAI2, SNED1, SNTB1, SNX30, SOAT1, SOD3, SORBS2, SOWAHC, SOX2, SPAST, SPDEF, SPINK1, SPNS2, SPRR1A, SPRR1B, SPRR2A, SPRR2D, SPRR2E, SPRR3, SPTB, SSRP1, ST3GAL5, ST6GALNAC2, ST6GALNAC4, STC2, STEAP4, STK35, STON2, STS, STXBP1, SUCLG2, SULF2, SUSD2, SYBU, SYNCRIP, SYNE1, SYNRG, SYT12, SYTL2, SYVN1, TBL1XR1, TC2N, TCEA3, TCF20, TCIM, TCN1, TCP1, TECPR1, TECR, TENM2, TENT5A, TESC, TET3, TF, TFAP2A, TFDP1, TFF1, TFF3, TFPI, TFPI2, TFRC, TGFBR2, TGM1, THBD, TIMMDC1, TJP3, TLCD3A, TLE2, TM4SF4, TMC5, TMED5, TMEM125, TMEM163, TMEM219, TMEM41A, TMEM41B, TMEM45B, TMEM50B, TMEM59, TMEM62, TMEM63A, TMF1, TMPRSS11D, TMPRSS2, TMTC3, TNPO2, TNS2, TNS4, TNXB, TOPBP1, TOX3, TP63, TPCN1, TPD52L1, TRA2B, TRAK2, TRAM1, TREM1, TRIM16, TRIM29, TRIQK, TRNP1, TRPV4, TSPAN11, TSPAN12, TSPAN14, TSPAN15, TSPAN18, TSPAN4, TSPAN8, TTC39A, TTL, TTLL12, TUBA1C, TUBB, TUBB6, TXNDC11, U2SURP, UBAC1, UBE2S, UBL3, UBXN7, UCK2, UMPS, UNC13B, UNC45A, UNC93B1, UNG, UPK1B, USP31, USP39, USP5, USP54, UTP4, VAMP5, VANGL2, VDAC2, VEZT, VIL1, VILL, VPS8, VSIG1, VSNL1, VSTM2L, VTA1, WASF1, WASF2, WDR43, WDR5, WIZ, WNK2, WNT5A, WNT7B, WSB1, WWC1, XIAP, XPO1, XXYLT1, YBX3, YEATS2, YIPF6, YPEL3, ZBTB7C, ZDHHC16, ZDHHC21, ZDHHC9, ZNF281, ZNF385A, ZNF639, ZNF703, ZNF710, ZNF750

Column: mmc2.xlsx-Lung-Small
Genes (988): A2ML1, ABCA13, ABCC1, ABCC5, ABCD3, ABCF3, ACAA2, ACAD8, ACADSB, ACAP2, ACKR3, ACSF2, ACSL5, ACTL6A, ACTN1, ADAM12, ADAM17, ADAM23, ADAM8, ADAMTSL4, ADCY6, ADGRF5, ADGRL1, ADH7, ADIPOR2, ADISSP, ADM, AGPAT2, AGR2, AGR3, AGT, AHCYL1, AHCYL2, AHNAK, AJUBA, AKAP12, AKAP9, AKR1B10, AKR1C1, AKR1C2, AKR1C3, ALAS1, ALB, ALDH2, ALDH3A1, ALDH3B1, ALDH3B2, ALG3, ALYREF, ANO1, ANTXR2, ANXA11, ANXA3, ANXA8, AP2A2, AP2B1, AP2M1, APOC1, AQP5, ARFGEF3, ARHGAP12, ARHGAP18, ARHGAP29, ARHGDIB, ARHGEF2, ARL4D, ARL6IP5, ARRB1, ARSD, ARSL, ASAH1, ASH2L, ASPM, ATAD2, ATP11A, ATP11B, ATP1B3, ATP2C1, ATP6V0A1, ATRN, AZGP1, B3GNT3, B3GNT5, B3GNT7, B4GALT4, BAG4, BAMBI, BCL11A, BEX3, BICD2, BIRC5, BLCAP, BMP7, BNC1, BOP1, BPIFB2, BRI3, BTBD9, C16orf89, C1GALT1, C1orf116, C1orf198, C2, C21orf91, C3, C4BPA, C5, C6orf89, CA12, CABLES1, CADPS2, CALB1, CALML3, CALML5, CAMSAP2, CAPN8, CARM1, CBR1, CBR3, CBX2, CCNB2, CCND3, CCT4, CCT5, CD109, CD2AP, CD44, CD46, CD55, CD63, CD9, CDC42SE2, CDCA4, CDCA5, CDK1, CDK2AP1, CDS1, CEACAM1, CEACAM5, CEACAM6, CELF2, CELSR2, CEMIP2, CEP55, CFLAR, CGNL1, CHGB, CHMP1B, CHMP2B, CHP1, CITED2, CKAP2, CKB, CLCA2, CLDN1, CLDN12, CLDN2, CLDN3, CLDN4, CLDN7, CLDND1, CLNS1A, CLSTN1, CMPK1, CNBP, CNPPD1, COBL, COL12A1, COL16A1, COL17A1, COL4A4, COL4A5, COL4A6, COL7A1, COLEC12, COMP, CORO1C, CP, CPAMD8, CPM, CPS1, CRACR2B, CREB3L1, CREB3L2, CREBL2, CRYAB, CRYM, CRYZ, CSRNP1, CSRP1, CST3, CSTA, CTBP2, CTSC, CTSH, CTSO, CTSV, CUTA, CXCL16, CXCL17, CXCL2, CXCL6, CXXC5, CYB5A, CYB5R1, CYB5R2, CYBRD1, CYFIP2, CYP27A1, CYP2B6, CYP2S1, CYP4B1, CYP4F11, CYP4F3, CYSTM1, CYTH3, DAPK1, DAPL1, DCUN1D1, DDAH1, DDHD2, DERL1, DGKA, DGKZ, DHRS7, DHX36, DIP2B, DIPK2A, DKC1, DKK1, DLC1, DLG1, DNAJB11, DNAJB6, DNAJB9, DNAJC15, DNAJC3, DNALI1, DOK4, DOP1B, DPP4, DRAM1, DRAP1, DSC3, DSG2, DSG3, DST, DUOX2, DUSP16, DUSP4, DVL3, ECE2, ECHDC1, EEIG1, EFCAB14, EFNA1, EFNB1, EGFL6, EGLN3, EHBP1, EIF2B5, EIF4A3, EIF4EBP1, ELN, ELOVL5, ENPP4, EPB41, EPB41L5, EPHB3, EPHB6, EPS15, ERBB2, ERBB3, ERGIC1, ERLIN2, ERMP1, ERN1, ERP29, ESAM, ESYT2, ETFB, EXT1, EZH2, FA2H, FABP5, FAM107B, FAM13A, FAM162A, FAM174B, FAM20B, FAM3B, FAM43A, FAM8A1, FAM91A1, FAT2, FBL, FBLN5, FBN2, FBP1, FBXO27, FBXO32, FBXO45, FCGRT, FEN1, FERMT1, FGA, FGB, FGFBP1, FGFBP2, FGFR1, FGFR2, FGG, FGL1, FKBP11, FLYWCH1, FMNL2, FMO3, FMO5, FMOD, FNBP1L, FNDC3A, FNIP2, FOLR1, FOS, FOSB, FOXA2, FOXE1, FOXM1, FOXP1, FOXP4, FRMD6, FRMD8, FSCN1, FUCA1, FXR1, FYCO1, FYTTD1, FZD6, GAA, GABRE, GALE, GALNT10, GALNT3, GAPDH, GAS2L1, GASK1B, GBP6, GCC2, GCLC, GCLM, GCNT3, GDE1, GDF15, GDI1, GFM1, GJA1, GJB2, GJB6, GLCCI1, GLTP, GLYR1, GM2A, GMPS, GNG5, GNPTG, GNS, GOLIM4, GOLM1, GOLM2, GOLPH3L, GPC1, GPC3, GPD1L, GPI, GPNMB, GPR160, GPR87, GPRC5A, GRAMD1A, GRB7, GRHL3, GRINA, GSE1, GSTK1, GSTM3, GSTM4, GUCD1, H1-10, H2AC6, H2AX, HEY1, HHLA2, HK1, HK2, HLA-DMA, HLA-DMB, HLA-DPB1, HLA-DQB1, HLA-DQB2, HLA-DRB1, HLA-DRB5, HMCES, HMGB2, HMGCS1, HMGN3, HNF1B, HNMT, HOPX, HPGD, HPRT1, HR, HRAS, HS6ST1, HSD17B11, HSPB1, IBTK, ICA1, ICE1, ID2, IFI16, IFNAR1, IFNGR2, IGFBP2, IGFBP3, IGSF9, IL1RAP, IL20RB, IL6ST, IQANK1, IRF6, ITGA6, ITGA9, ITGB4, ITPR3, JAG1, JAG2, JARID2, JUP, KCNK5, KCNQ3, KCTD15, KDM3A, KDR, KEAP1, KHSRP, KIAA0319L, KIAA0930, KIF13B, KIT, KITLG, KLC2, KLHL42, KLK10, KPNA4, KRI1, KRT13, KRT14, KRT15, KRT16, KRT23, KRT4, KRT5, KRT6A, KRT6B, KRT6C, KRT81, LAMTOR5, LASP1, LGALS3, LGALS4, LGMN, LIMCH1, LIMK2, LIPH, LLGL2, LMNB2, LMO7, LPIN2, LRATD1, LRBA, LRP2, LSG1, LTB4R, LY6D, MACC1, MAD2L1, MAFK, MAGEA4, MAGED2, MAGEF1, MAP1B, MAP2K3, MAPKBP1, MAPRE2, MARCKS, MAZ, MBIP, MBNL2, MCC, MCL1, MCM2, MCM4, MCM5, MDGA1, MDH1, ME1, MED24, MEF2C, MFN1, MFSD2A, MGAT4A, MGLL, MGP, MGRN1, MICALL1, MIEF1, MISP, MLEC, MLLT11, MLPH, MMP10, MMP13, MMP15, MMP7, MOXD1, MRPL3, MRPL47, MSLN, MT1X, MTA2, MTCL2, MTMR2, MTSS1, MTUS1, MUC1, MUC13, MUC3A, MUC5B, MUC6, MUCL3, MVP, MXRA8, MYEOV, MYL12A, MYO1D, MYO5B, MYO5C, MYO6, NAA20, NAA50, NADK, NAMPT, NAPSA, NAV1, NCAPD2, NCBP2, NCK1, NCOA7, NCS1, NDNF, NDRG1, NDRG4, NECTIN1, NEU1, NFE2L2, NGFR, NHERF1, NHERF2, NKX2-1, NNMT, NOS2, NOS3, NOTCH1, NOTCH3, NOTUM, NPTX1, NR4A1, NR4A2, NRCAM, NRGN, NRN1, NSD3, NTRK2, NTS, NUP93, NXPE3, OCIAD2, OCLN, OLFM1, OLR1, OPA1, ORMDL3, OSBPL9, P2RY1, PADI3, PAK1, PAK2, PALLD, PANX2, PARD3, PARL, PARM1, PARP4, PBXIP1, PCM1, PCNA, PCSK1, PCYT1A, PDCD10, PDE3A, PDE4D, PDK4, PEBP1, PEDS1, PERP, PES1, PFKFB2, PFN2, PGAM1, PGAP1, PGAP3, PGAP4, PGAP6, PGD, PGF, PGM2, PGM2L1, PHGDH, PI3, PIGR, PIGX, PITX1, PKM, PKP1, PKP3, PLA2G4A, PLA2R1, PLAAT3, PLCH2, PLD1, PLEKHA6, PLEKHA7, PLEKHB1, PLEKHB2, PLEKHG3, PLEKHG5, PLP2, PLTP, PLXNA1, PNKD, PNMA2, POGLUT3, POLG, POLR2H, PON2, PON3, PPA2, PPCS, PPFIA1, PPFIBP1, PPP1R1B, PPP1R3B, PRC1, PRELP, PRKAB1, PRKACB, PRKX, PRMT1, PRNP, PRODH, PROM2, PRPS2, PRR15L, PRSS8, PRXL2A, PSAT1, PSMD2, PTDSS1, PTGES, PTGFRN, PTGR1, PTHLH, PTMS, PTN, PTP4A1, PTP4A2, PTPN3, PTPRM, PTPRS, PTPRZ1, PTTG1IP, PYCR2, QPRT, QSER1, QSOX1, RAB11FIP4, RAB17, RAB38, RAB3IP, RAB5B, RAB7A, RALGAPA2, RAMP1, RAP1A, RAP1GAP, RAP2B, RAPGEFL1, RARA, RARG, RARRES1, RASD1, RASEF, RASSF3, RASSF7, RASSF9, RBM47, RBP1, RBPMS, REEP4, RFC4, RFK, RFTN1, RGMA, RGS16, RGS2, RHCG, RHOA, RHOB, RHOBTB2, RHOU, RIMKLB, RNASE1, RNASEH2A, RNASET2, RNF152, RNF168, RNF7, RORC, RPL11, RPN1, RPS12, RPS27L, RPS6KA1, RPS6KA2, RPS6KA3, RRAD, RRM1, RSRC1, RUVBL1, RYK, S100A13, S100A2, S100A7, S100A8, S100P, SACK1D, SACK1H, SAMD1, SART1, SBK1, SBSN, SCGB3A1, SCGB3A2, SCN9A, SCOC, SCP2, SCPEP1, SDC1, SDC4, SEC11C, SECISBP2L, SELENBP1, SEMA3B, SEMA4B, SENP5, SEPTIN5, SERPINA1, SERPINB13, SERPINB2, SERPINB3, SERPINB4, SERPINB5, SERPINB6, SERPINE1, SERPINE2, SESN3, SESTD1, SFN, SFTA2, SFTPD, SFXN1, SGMS2, SH2D4A, SH3BGRL2, SH3BP1, SH3RF1, SH3RF2, SHE, SHROOM3, SIAH2, SIGMAR1, SKP2, SLC11A2, SLC12A2, SLC12A8, SLC16A1, SLC16A4, SLC1A4, SLC1A5, SLC1A7, SLC26A9, SLC29A1, SLC2A1, SLC30A1, SLC34A2, SLC35G1, SLC39A8, SLC40A1, SLC41A2, SLC44A4, SLC4A4, SLC60A1, SLC6A8, SLC7A2, SLCO3A1, SLFN13, SMAD3, SMARCA1, SMARCE1, SMC6, SMIM14, SMIM22, SNAI2, SNRPB, SOAT1, SOD3, SORBS2, SORT1, SOWAHC, SOX2, SOX4, SPDEF, SPHK1, SPINK1, SPNS2, SPRING1, SPRR1A, SPRR1B, SPRR2A, SPRR2D, SPRR2E, SPRR3, SQLE, SRGN, SRI, SRPRB, ST6GALNAC1, ST6GALNAC2, STARD10, STAT3, STC2, STEAP4, STK39, STON2, STX12, STX7, STXBP1, SUCLG2, SUSD2, SYNE1, SYNRG, SYTL2, TACC2, TARS1, TBL1XR1, TC2N, TCEA3, TCIM, TCN1, TECR, TENM2, TENT5A, TESC, TFCP2L1, TFDP1, TFF1, TFF3, TFRC, TGM1, THBD, TIMMDC1, TJP3, TK1, TLE2, TLR2, TM4SF4, TMBIM4, TMBIM6, TMC5, TMED5, TMEM106B, TMEM125, TMEM132A, TMEM163, TMEM219, TMEM245, TMEM45B, TMEM50A, TMEM50B, TMEM59, TMEM62, TMEM63A, TMEM98, TMF1, TMPRSS11D, TMPRSS11E, TMPRSS2, TMPRSS4, TMTC3, TNFRSF19, TNK2, TNNT1, TOB1, TOM1L1, TOPBP1, TOX3, TP63, TPCN1, TPT1, TRA2B, TRAF4, TRAK2, TRAPPC3, TRIM16, TRIM8, TRPV4, TSC22D1, TSKU, TSPAN12, TSPAN13, TSPAN4, TSPAN8, TTC39A, TUBA1A, TXNDC11, TYMP, U2SURP, UBA6, UBE2C, UBE2O, UBE2S, UBL3, UCP2, UGCG, UMPS, UNC13B, UNG, USP24, USP31, VANGL2, VAPA, VASN, VDAC2, VGLL3, VIL1, VKORC1L1, VPS13C, VPS41, VSIG2, VSNL1, VWA1, VWA5A, WASF1, WIZ, WNT5A, WNT7B, WWC1, XXYLT1, YBX3, YEATS2, YIPF3, YIPF6, ZDHHC21, ZDHHC9, ZNF385A, ZNF639, ZNF703, ZNF706

Column: mmc2.xlsx-Lung-Duplicated
Genes (990): A2ML1, ABCA13, ABCC1, ABCC5, ABCD3, ABCF3, ACAA2, ACAD8, ACAD9, ACADSB, ACAP2, ACKR3, ACSL5, ACTL6A, ACTN1, ADAM12, ADAM17, ADAM23, ADAM8, ADAMTSL4, ADCY6, ADGRF5, ADGRL1, ADH7, ADIPOR2, ADISSP, ADM, AGPAT2, AGR2, AGR3, AGT, AHCYL1, AHCYL2, AHNAK, AJUBA, AKAP9, AKR1B10, AKR1C1, AKR1C2, AKR1C3, ALAS1, ALB, ALDH2, ALDH3A1, ALDH3B1, ALDH3B2, ALG3, ALYREF, ANO1, ANTXR2, ANXA11, ANXA3, ANXA8, AP2A2, AP2B1, AP2M1, AQP5, ARFGEF3, ARHGAP12, ARHGAP18, ARHGAP29, ARL4D, ARL6IP5, ARRB1, ARSD, ARSL, ASAH1, ASCC2, ASH2L, ASPM, ATAD2, ATP11A, ATP11B, ATP1B3, ATP2C1, ATP6V0A1, B3GNT3, B3GNT5, B3GNT7, BAG4, BAMBI, BCL11A, BEX3, BICD2, BIRC5, BLCAP, BMP7, BNC1, BOP1, BPIFB2, BRI3, BTBD9, C16orf89, C1GALT1, C1orf116, C1orf198, C2, C21orf91, C3, C4BPA, C5, C6orf89, C8orf33, CA12, CABLES1, CADPS2, CALB1, CALML3, CALML5, CAMSAP2, CAPN8, CARM1, CBR1, CBR3, CBX2, CCNB2, CCND3, CCNI, CCT4, CCT5, CD2AP, CD44, CD46, CD55, CD63, CD9, CDC42SE2, CDCA4, CDCA5, CDK1, CDK2AP1, CDS1, CEACAM1, CEACAM5, CEACAM6, CELF2, CELSR2, CEMIP2, CEP55, CFLAR, CGNL1, CHGB, CHMP1B, CHMP2B, CHP1, CHSY1, CITED2, CKAP2, CKB, CLCA2, CLDN1, CLDN12, CLDN2, CLDN3, CLDN4, CLDN7, CLDND1, CLNS1A, CLSTN1, CLTC, CMPK1, CNBP, CNPPD1, COBL, COL17A1, COL4A4, COL4A6, COL5A3, COL7A1, COLEC12, COMP, CORO1C, CP, CPAMD8, CPEB4, CPM, CPS1, CRACR2B, CREB3L1, CREB3L2, CREBL2, CRY2, CRYAB, CRYM, CSRNP1, CSRP1, CST3, CSTA, CTBP2, CTSC, CTSO, CTSV, CUTA, CXCL16, CXCL17, CXCL6, CXXC5, CYB5A, CYB5R2, CYBRD1, CYFIP2, CYP27A1, CYP2B6, CYP2S1, CYP4B1, CYP4F11, CYP4F3, CYSTM1, CYTH3, DAPK1, DAPL1, DCAF13, DCUN1D1, DDAH1, DDHD2, DERL1, DGKA, DGKZ, DHRS7, DHX36, DIP2B, DIPK2A, DKC1, DLC1, DLG1, DLG3, DNAJB11, DNAJB6, DNAJB9, DNAJC15, DNAJC3, DNALI1, DOK4, DOP1B, DPP4, DRAM1, DRAP1, DSC3, DSG2, DSG3, DST, DUOX2, DUSP16, DUSP4, DVL3, ECE2, ECHDC1, EEIG1, EFCAB14, EFNA1, EFNB1, EGFL6, EGLN3, EHBP1, EIF2B5, EIF4A3, EIF4E2, EIF4EBP1, EIF4G1, ELOVL5, ENPP4, EPB41, EPB41L5, EPHB6, EPS15, ERBB2, ERBB3, ERF, ERGIC1, ERMP1, ERN1, ERP29, ESAM, ESYT2, ETFB, EXT1, EZH2, EZR, F11R, FA2H, FABP5, FAM107B, FAM13A, FAM162A, FAM174B, FAM20B, FAM3B, FAM43A, FAM8A1, FAM91A1, FAT2, FBL, FBLN5, FBP1, FBXO27, FBXO32, FBXO45, FCGRT, FEN1, FERMT1, FGA, FGB, FGFBP1, FGFBP2, FGG, FGL1, FKBP11, FLOT1, FLYWCH1, FMNL2, FMO3, FMO5, FNBP1L, FNDC3A, FNIP2, FOLR1, FOS, FOSB, FOXA2, FOXE1, FOXM1, FOXP1, FOXP4, FRMD6, FRMD8, FSCN1, FUCA1, FXR1, FYCO1, FYTTD1, FZD6, GAA, GABRE, GALE, GALNT10, GALNT3, GAPDH, GAS2L1, GASK1B, GBP6, GCC2, GCLC, GCLM, GCNT3, GDE1, GDF15, GDI1, GFM1, GJA1, GJB2, GJB6, GLCCI1, GLTP, GLYR1, GM2A, GMPS, GNG5, GNPTG, GNS, GOLIM4, GOLM1, GOLM2, GOLPH3L, GORASP2, GPC1, GPC3, GPI, GPNMB, GPR160, GPR87, GPRC5A, GRAMD1A, GRB7, GRHL3, GRINA, GRK2, GSE1, GSTK1, GSTM3, GSTM4, GUCD1, H1-10, H2AC6, H2AX, H2AZ1, HBP1, HEY1, HHLA2, HK1, HK2, HLA-DMA, HLA-DMB, HLA-DQB2, HMCES, HMGCS1, HMGN3, HNF1B, HNMT, HNRNPM, HPGD, HPRT1, HR, HRAS, HS6ST1, HSD17B11, HSDL2, HSPB1, IBTK, ICA1, ID2, IFI16, IFNAR1, IFNGR2, IGFBP3, IL1RAP, IL20RB, IL6ST, IQANK1, IRF6, ISG20L2, ITGA6, ITGA9, ITGB4, ITPR3, JADE1, JAG1, JAG2, JARID2, JUP, KCMF1, KCNK5, KCNQ3, KCTD15, KDM3A, KDR, KEAP1, KHSRP, KIAA0232, KIAA0319L, KIF13B, KIT, KITLG, KLC2, KLHL42, KLK10, KMT5A, KPNA4, KRI1, KRT13, KRT14, KRT15, KRT16, KRT4, KRT5, KRT6A, KRT6B, KRT6C, KRT81, LAMTOR5, LAPTM4A, LASP1, LGALS3, LGALS4, LGMN, LIG1, LIMCH1, LIMK2, LIPH, LLGL2, LMNB2, LMO7, LPIN2, LRATD1, LRBA, LRP2, LSG1, LTB4R, LY6D, MACC1, MAD2L1, MAGEA4, MAGED2, MAP1B, MAP2K3, MAPK14, MAPKBP1, MAPRE2, MARCKS, MAZ, MBIP, MCC, MCL1, MCM2, MCM4, MCM5, MDGA1, MDH1, ME1, MED24, MEF2C, MFN1, MFSD2A, MGAT4A, MGLL, MGP, MGRN1, MICALL1, MIEF1, MLEC, MLLT11, MLPH, MMP10, MMP14, MMP15, MOXD1, MRPL3, MRPL47, MSLN, MT1X, MTA2, MTCL2, MTDH, MTMR1, MTMR2, MTSS1, MTUS1, MUC1, MUC13, MUC3A, MUC5B, MUC6, MUCL3, MVP, MXRA8, MYEOV, MYL12A, MYO1D, MYO5B, MYO5C, MYO6, NAA20, NAA50, NADK, NAMPT, NAV1, NCBP2, NCK1, NCOA7, NCS1, NDNF, NDRG1, NDRG4, NECTIN1, NEU1, NFE2L2, NGFR, NGRN, NHERF1, NHERF2, NKX2-1, NNMT, NOMO1, NOS2, NOS3, NOTCH1, NOTCH3, NOTUM, NPTX1, NR4A1, NR4A2, NRGN, NRN1, NSD3, NTRK2, NUP93, NXPE3, OCIAD1, OCIAD2, OCLN, OLFM1, OLR1, OPA1, ORMDL3, OSBPL9, OTULINL, P2RY1, PADI3, PAK1, PAK2, PALLD, PARD3, PARL, PARM1, PARP4, PBXIP1, PCM1, PCNA, PCSK1, PCYT1A, PDCD10, PDE3A, PDE4D, PDK4, PEBP1, PEDS1, PERP, PES1, PFKFB2, PFN2, PGAM1, PGAP1, PGAP3, PGAP4, PGAP6, PGD, PGF, PGM2, PGM2L1, PHGDH, PI3, PIGR, PIGX, PITX1, PKM, PKP1, PKP3, PLA2G4A, PLA2R1, PLAAT3, PLAC8, PLCH2, PLD1, PLEKHA6, PLEKHA7, PLEKHB1, PLEKHB2, PLEKHG5, PLP2, PLTP, PLXNA1, PNKD, PNMA2, PNO1, POGLUT3, POLG, POLR2H, PON3, PPA2, PPCS, PPFIA1, PPFIBP1, PPP1R11, PPP1R1B, PPP1R3B, PRC1, PRELP, PRKAB1, PRKACB, PRKX, PRMT1, PRNP, PRODH, PRPF19, PRPS2, PRR15L, PRSS8, PRXL2A, PSMD2, PSME4, PTDSS1, PTGFRN, PTGR1, PTHLH, PTMS, PTN, PTP4A1, PTP4A2, PTPN3, PTPRM, PTPRS, PTPRZ1, PTTG1IP, PUF60, PYCR2, QPRT, QSER1, QSOX1, RAB11FIP4, RAB17, RAB38, RAB3IP, RAB5B, RAB7A, RALGAPA2, RAMP1, RAP1A, RAP1GAP, RAP2B, RAPGEFL1, RARA, RARG, RASD1, RASEF, RASSF3, RASSF7, RASSF9, RBM47, RBMS2, RBP1, RBPMS, REEP4, RETREG2, RFC4, RFK, RGMA, RGS12, RGS16, RGS2, RHCG, RHOA, RHOB, RHOU, RIMKLB, RNASE1, RNASEH2A, RNF10, RNF152, RNF168, RNF26, RNF7, RORC, RPA1, RPL11, RPN1, RPS12, RPS27L, RPS6KA1, RPS6KA2, RPS6KA3, RRAD, RRM1, RSRC1, RYK, S100A13, S100A2, S100A7, S100A8, S100P, SACK1D, SACK1H, SAMD1, SART1, SBK1, SBSN, SCGB3A1, SCN9A, SCOC, SCP2, SDC1, SDC4, SEC11C, SECISBP2L, SELENBP1, SEMA3B, SEMA4B, SENP5, SEPTIN5, SERPINB13, SERPINB2, SERPINB3, SERPINB4, SERPINB5, SERPINB6, SERPINE1, SERPINE2, SESN3, SESTD1, SFN, SFTA2, SFXN1, SGMS2, SH2D4A, SH3BGRL2, SH3BP1, SH3GL1, SH3RF1, SH3RF2, SHE, SHROOM3, SIAH2, SIGMAR1, SKP2, SLC11A2, SLC12A2, SLC12A8, SLC16A1, SLC16A4, SLC1A4, SLC1A5, SLC1A7, SLC25A23, SLC26A9, SLC29A1, SLC2A1, SLC30A1, SLC35G1, SLC39A8, SLC41A2, SLC44A4, SLC4A4, SLC60A1, SLC6A8, SLC7A2, SLCO3A1, SLFN13, SMARCA1, SMARCE1, SMC6, SMIM14, SMIM22, SNAI2, SNED1, SNRPB, SOAT1, SOD3, SORBS2, SORT1, SOWAHC, SOX2, SOX4, SPDEF, SPHK1, SPINK1, SPNS2, SPRING1, SPRR1A, SPRR1B, SPRR2A, SPRR2D, SPRR2E, SPRR3, SPRY1, SQLE, SRGN, SRI, SRPRB, ST6GALNAC1, ST6GALNAC2, STARD10, STARD3NL, STARD7, STAT3, STC2, STEAP4, STIP1, STK39, STON2, STX12, STX7, STXBP1, SUCLG2, SUSD2, SYNE1, SYNRG, SYTL2, TACC2, TARS1, TBC1D10B, TBL1XR1, TC2N, TCEA3, TCIM, TCN1, TECR, TENM2, TENT5A, TESC, TFCP2L1, TFDP1, TFF1, TFF3, TFRC, TGM1, THBD, TIMMDC1, TJP3, TK1, TLE2, TLR2, TM4SF4, TMBIM4, TMBIM6, TMC5, TMED5, TMEM106B, TMEM109, TMEM125, TMEM132A, TMEM163, TMEM219, TMEM245, TMEM263, TMEM45B, TMEM50A, TMEM50B, TMEM59, TMEM62, TMEM63A, TMEM98, TMF1, TMPRSS11D, TMPRSS11E, TMPRSS2, TMTC3, TNFRSF19, TNK2, TNNT1, TOB1, TOM1L1, TOX3, TP63, TPCN1, TPT1, TRA2B, TRAF4, TRAK2, TRAPPC3, TRIM16, TRIM8, TRPV4, TSC22D1, TSKU, TSPAN12, TSPAN13, TSPAN4, TSPAN8, TTC39A, TTL, TUBA1A, TXNDC11, TYMP, U2SURP, UBA6, UBAC1, UBE2J1, UBE2O, UBE2S, UBL3, UCP2, UFC1, UFM1, UGCG, UMPS, UNC13B, UNG, USP24, USP31, VANGL2, VAPA, VASN, VDAC2, VGLL3, VIL1, VKORC1L1, VPS13C, VPS41, VSIG2, VSNL1, VWA1, VWA5A, WASF1, WIZ, WNT5A, WNT7B, WWC1, XXYLT1, YBX3, YEATS2, YIPF3, YIPF6, YWHAG, YWHAQ, ZBTB4, ZDHHC21, ZDHHC9, ZNF24, ZNF385A, ZNF639, ZNF703, ZNF706
